Source: Rummagene, which extracts columns of genes from supplementary tables. Genes are given as human symbols even where the study used another organism, and not in the table's order.

Genes (9): MX1 CH25H ZC3HAV1 SOCS3 OASL IL6 JAK2 GAPDH STAT3
Column: Table_1.docx-0-Name
Caption: previously described (Dai et al., 2015). The primers used in qRT-PCR were shown in **Table S1**  Click here for additional data file

Paper: PMC8461107
